Paper: PMC10104878 (part 7 of 99)
Source: Rummagene, which extracts columns of genes from supplementary tables. Genes are given as human symbols even where the study used another organism, and not in the table's order.

Column: 41419_2023_5788_MOESM3_ESM.txt--Unnamed_25
Caption: on five independent GBM expression datasets for all the human TFs [33] (Supplementary Table **S2**)  Supplementary Table S2
Genes (1066): CTLA4 CRISPLD2 ZNF557 ERAP1 BAZ2B QTRT2 SLC61A1 LRRC40 CDKN2A UCP1 TENT5B C2orf42 RNF185 NUP42 FAM133B CCDC40 ZNF468 MSMB HIGD2A ZNF382 BPIFB2 CDC25B PROZ CCL22 ZNF20 GNPTAB GALR3 FUT3 APOL2 BARX1 IL23R ZNF471 DNTTIP2 TRIM10 GOLGB1 KANSL1 GABRA1 APOH JUN FGF21 NOX4 SLC39A5 ACADVL BTBD16 FGG EYA2 USE1 TTC39C C6orf89 SNRNP70 MORC4 NXPE4 BCS1L PLEKHA1 PTPRO ZNF195 CAST CDHR5 INHBE PRDM12 ACP5 PPP5C NDRG4 EREG ZNF177 CDC34 ATXN7L3 TET3 OSR2 ARID5B POP7 DOCK9 EEF1A1 SLC2A3 BAALC GSTCD HIC1 HOXB13 ERMAP MYCN N4BP3 SMPD4 MOB3C GNAI2 CACNG4 IRF4 GABRB3 TGIF1 PRKD1 CSNK1E KBTBD6 RANBP1 CEP192 SGCA SURF2 FAT3 FEZF2 CLCA4 WAS VPS37C HSPBP1 HNRNPM GFOD2 MSANTD2 WAPL BAG1 LIG4 ULK1 DLG5 GARIN3 FOSL1 GPS1 UTP23 DPF1 SLC20A1 CALY SHISA2 DPP9 NOC4L GPR173 MAD2L1BP COIL IRF2BP1 NCK1 TRIP4 DLD HOOK2 CAPN6 FCGR1A ZNF510 CLK1 NRF1 UQCC1 GTF2IRD1 TNIP2 MRPL57 CTRB2 RAI14 PPARG AKT3 ABCB4 TJP1 TRIM9 MDFIC LARP6 COL4A1 ADRA2B FCHO1 CCNO FCGRT NIPBL FJX1 HRH2 YLPM1 SLC9A5 HES1 CLCA2 CEP162 NMI SLC22A7 SEC24A LIN28B C1orf216 SV2A GPR37 MAP3K8 CCL27 MEOX1 ZNF750 EFNA3 STON2 ZNF611 MAU2 ARL15 SIT1 GRIN2D ZNF302 SEMA6A MAP2 RNF2 VGLL4 SMC3 LMAN1L LRRC4 RAD21 IL17D LPAR4 SENP7 KIDINS220 PYCARD PAK3 DES RRM2 RPL28 CLCN7 USP42 LAD1 PHC1 NEDD1 SLC7A1 BABAM1 ZFHX3 ATP5F1B ADIPOQ PANK3 TRIO LEPROTL1 TNNI3 EGR2 NUP205 SPPL2B ZNF48 GPATCH11 COX6A2 COPG2 KAT7 ZNF225 ZNF583 ZNF528 ATF3 GLI2 CYLC1 KIF21B B4GALT2 RBMX ZNF415 GAA CTSC ZNF85 HECTD3 WDR6 APOL6 SLC25A2 MYLIP SYDE1 HCK PCBP3 OVOL1 KIF27 ALOX12B LHB MCM7 IL12RB2 CHRNA2 LPA RPP40 TEX261 MCCC2 SGTA CBX8 RARG SCML2 KRT23 CALU ALG13 SLC6A13 USP21 MAGEA10 CHRNA6 FBXL17 LSM5 LSS KLHL22 SVIL RNF25 BFAR DROSHA NTHL1 RPL24 NOTCH2 TSPAN2 GPSM2 HMGA2 CRP MISP DNAJC11 SPRY1 CEP170 ARHGAP29 IL10RA NELL1 PTCH2 TTC19 MYG1 ATP5MF BCL9L CACNA1B ZNF235 NPC1L1 CHST2 TCEAL4 LARP1 FAM131A ORM1 BPTF TLK2 KPNA3 SRRT DNAH11 SIDT1 TNFRSF19 FCSK POP4 E2F8 LAMA1 CDK5R2 FBXL12 CYP1A2 SHPK ABCC5 ALDH1A2 FTMT TNFAIP6 GSDMB BBS9 CD47 HTT KCND1 ZNF37A CENPM ELAPOR1 SPX ARHGEF15 SSX2 DMTF1 TPP1 ZNF653 RBFOX1 CYP27C1 GSTO1 PLOD3 WASF1 PKLR PORCN ADAM15 RSBN1L PKNOX2 KHSRP YY1 CISD1 TBPL1 RFX5 CEACAM7 SIX5 FOXK1 RNF6 CHST4 DUSP11 WRN MLNR WIPF1 CDKN3 CDX1 MCTP2 SLA TRIP11 APOF AREL1 LOXL2 ABLIM1 TTF1 PDHX CYTH2 FPR3 AFF2 C20orf144 TSPAN32 CCNP EGLN2 MTERF1 TRIB2 ZNF549 DPPA5 ZFP90 PRKAA1 ANKRD11 ETV1 SUZ12 CDK2AP1 ISG15 S100A14 DEFB118 GFRA1 OXSM ATPAF1 DSE HOXA9 MKRN3 CNTNAP1 BRD7 AGTR1 TOP1MT RAB37 ZBTB14 CYP19A1 COG4 DIO2 EMCN TCF21 NES SMS ZBTB20 CTR9 ACIN1 CDC14B OGT NCOA6 HMGN4 NUPR1 TJP3 ATP12A REV1 ZNF138 PML RPE HMGN5 AMY2B COL4A3 APOL1 FLACC1 ALKBH1 IRX3 KLHL13 DCLK1 SPAG9 KDR DTNA DNPH1 MEX3A GCN1 SCAMP4 ZZZ3 ZNF606 ELF5 RNF144A HSP90B1 PHF14 ASB10 STARD10 BRF2 PTPRF RNLS ZNF337 CCDC191 SIX4 ZSCAN16 AGR2 MED13L DLST EXO5 DUSP9 HELLS FOXB1 FCN1 CCDC167 KDM4B IL6ST RCAN1 KRT7 DYNC1I2 DEFB123 HSF2 CEP152 WFDC13 IGF2R LMX1B BMP5 CDIPT ZNF254 FOSB PAPOLB BCL11A FXYD6 SKIC3 PRC1 PLA2G2F RABGAP1 DTYMK MOB4 ABCG2 MARK3 ATG2A RO60 FNDC7 TNNI1 SLC28A1 CDNF CRY2 WDR7 ZNF711 SREBF1 GCC1 IL36G CD151 EPCIP ENOPH1 ZNF135 DENND2A FGFR4 NOP56 CRTC1 TMEM131 RAB5B CD86 MKNK2 RBFOX2 CEBPE PMS1 RIMS3 CNOT7 ARID1A SRD5A1 FGFR3 CDC20 URGCP EVX1 BAX MTF2 TFCP2 CCNJ ZNF14 CASC3 RNF11 CENPB ARHGAP35 TRMT61A GJA3 RUNDC1 LPGAT1 FGF22 LUC7L3 POLA2 MTHFD2L CARD8 MEIS2 GARIN1B ZNF638 SAP130 TSKS ARMCX5 DLGAP3 NAA16 TREX2 ERCC4 MYO9A NR2E1 OLIG2 MEST VPS52 HOXA2 CCND2 TRARG1 FOXD3 SRCIN1 AQP8 CUL4A PLEKHA6 PLEKHG2 EFCC1 FHOD1 DGCR6L CHD8 SUPT16H TRIM37 SCGB1D2 PCDHB10 ABCC9 PTPRC CR2 THBD CABIN1 AKAP8 THAP1 ZNF311 UBOX5 SNX5 SCAP ICAM2 IGSF10 ZNF562 MEMO1 RECK EMILIN3 DNA2 PMS2 CLIP1 SUGP2 C12orf42 ROR1 PKP1 ALCAM FAM120A SYT17 FLRT3 ARFIP2 LCE1F SOX2 GLMP NUTM1 CYP3A4 PHTF1 GABPB1 TNKS SPTBN4 DMXL2 TAF6L NELFA PRAMEF2 ZNF501 LIFR ASB4 SEMA6D CSTF2T CASP8AP2 CCDC88A GPR143 PLA2G4E JADE2 EHMT2 KCNQ2 ZNF184 DPF2 PHF21B MTR LPAR6 CD320 RAD54L MS4A3 CYP2F1 RFX7 RBBP6 MED17 ZNF134 RPL39 IGF1R LPAR3 CASK TRIM28 TFEB CSH2 FCN2 CREBBP UBE4A ARRB2 LRTM2 CHRM2 UBE2E1 KMT2A CRYGB KYAT1 ZNF333 OXER1 CCDC62 PAX7 AP3M1 ZSCAN9 YWHAE CNNM4 PAPSS1 PUM2 NR0B2 ZNF256 PDE7B ANKRD36 NFKB1 SOX11 TTI2 FURIN YWHAQ NUCB1 EXT1 IFI44 PDE10A TEAD3 EFNB2 LYPLA2 GDPD1 THYN1 ASNS POLK YJU2 ABCF1 F2RL2 ROPN1L RFC5 LRRC45 PPM1B CRABP1 TRIM27 SULT1A2 RAD54B DAZ4 HAS1 IFT140 NSMCE4A LANCL1 BLNK PLPPR2 PGRMC1 NSUN7 CD7 SOX12 CEP89 CDC25A SNRPA HOXA10 KIF11 JAK1 CTU1 RHBDF1 CALCOCO1 NSD3 DPY19L4 DUSP8 TBCE GPATCH1 MKI67 SARM1 FBXO17 PDX1 SETD5 UBA6 DGKA AMN TRIM40 TEX13B CRY1 APOBEC3C EXOC2 TAB2 RALGAPB ZBTB8A RIC8B LHX9 MCFD2 ZNF227 PRRC2A DAG1 CST5 ASH1L FAM110A APOBEC1 ZSCAN26 CRYBB3 CCDC7 KLK1 LDLRAD4 ACAN ERC2 SLC2A2 SPATA2 PF4 BRD8 GMEB2 TCF7L2 CFAP65 IFFO1 ISL1 HSPD1 GGTLC2 SPATA3 HNRNPH3 HOXA4 STAM2 SF1 EVPL EXTL1 NR6A1 DTX3 ZNF180 CCL1 PLAUR ENG LAMB1 CDCP1 PAQR3 ARHGEF10L VIPR2 ZNF649 CTNND1 MFSD12 MARVELD2 FGF5 PALLD SHC1 TRIM23 MAP4K5 MKS1 OR8U1 KCNK7 NR4A3 CDKAL1 STK3 UBE2T IRF9 HPCAL1 RBM25 DHX16 NTF3 FGF8 CCL3 ERAL1 LCAT SNX17 ELN TOP2B FIBP HNF4A ARCN1 GPM6A CLCN4 LRRC49 TMEM40 ZNF155 MICAL3 MTX1 CRX HAND1 ECH1 GPR3 HES4 CLN8 ZNF577 CABP5 KIR2DL2 ATP6V1B1 POLR1C CTCF PSPN C19orf44 VCL ZKSCAN3 SNX10 JRK ZNF573 GHITM ADM2 APOC3 ZNF761 CAVIN2 PGAP6 ZNF800 MYO3A RFX3 LYSMD3 CD109 DOC2A SMCHD1 HAUS5 LONP2 PRR15L NRCAM USP47 DCHS2 TGOLN2 ZNF223 SPEN ING3 FICD CYB561 MED23 AHCY TRIP6 ILF2 ADORA2A PCGF1 ZNF554 IL1R1 HES6 BCAT1 CAND1 MASP1 CC2D1A PDPN MZF1 KCNC3 MED22 HTATSF1 MAT2B NFATC2IP LRRC37A3 GOLGA4 LHFPL3 PHF10 DHX15 MIA2 MAP3K13 GDPD4 NUP160 UGGT2 BAAT GRM6 CEACAM21 PRR4 LAMC3 SLC35G1 PMEPA1 TOB1 BANK1 PRPF18 RASSF4 IMPA1 GRN TGFBR3 CALD1 SPTA1 CDC23 TRAF3IP3 TMEM67 SNX4 MLLT11 CYBB RBM12B ZBTB6 MPG DIAPH3 PRPF38B AKAP8L PGAP1 L1TD1 PADI2 HOXD13 ZRSR2 KIF23 KDM1A GIN1 SOX9 KLK2 TAPBP HDAC5 FILIP1 NKX1-1 AKAP11 ELOVL2 BTN1A1 RPP38 IFT52 CSDE1 SPHK2 CSPP1 PTCHD1 ADGRL2 HNRNPU SPAST ACTN3 ZNF417 ZNF571 HOXD10 DNAI4 CCDC136 HES5 HYOU1 POU2F1 DUT NOL8 SRSF10 CTTNBP2 ZNF267 PNRC2 SIAH2 USP1 RIGI ENPP7 SETD1A HMG20B PTPN13 S100A13 BCL3 MPO USP46 AKAP10 CBFB TM9SF1 TFAM BRF1 NIBAN1 STIM2 SYNE4 UBE2D3 MYL5 ASPM CSF2RB RIF1 ATP2B1 ZNF446 MYT1 NTN3 MYOZ3 HS3ST2 PPP1CA ZNF442 GBP1 CDC42EP5 KRABD3 FSHB HOXD8 GDAP1L1 MRFAP1 MYCT1 BCAN DMAC2 INTS12 GPR17 UBE2E3 RTEL1 FRY MMP15 SERPINA10 PRKACB PPIL2 CCT6A RALGPS1 VAMP1 GNAI1 ARID3B TPTE DHX9 VASH2 HRH3 PABPC4 XPR1 CLHC1 HS3ST3A1 FAM174C KDELR2 GATA1 ZBTB1 EIF4EBP1 CHEK1 VASN RHBDF2 ORC4 ADAMTSL2 PCP2 KHDRBS3 ITSN2 SP8 ZNF543 RAPGEF6 CEACAM4 KNTC1 ZMYND11 TAF1C HOXA11 ZNF146 TASP1 FAM53C UPK3A GIPC2 ZNF671 TBL1X ASB13 SEC22A ZNF439 AKTIP ADAM28 MS4A12 F7 LUC7L SMARCC2 DUSP26 USP6 L3MBTL3 ZNF208 CNOT6 CDH24

Column: 41419_2023_5788_MOESM3_ESM.txt--Unnamed_26
Caption: on five independent GBM expression datasets for all the human TFs [33] (Supplementary Table **S2**)  Supplementary Table S2
Genes (1061): MED12 PUS7L ELF5 ECM2 SLC27A2 SEMA3C EEF1A2 CDV3 IMPG2 CALML5 CLDN9 HIC1 COX5B ZNF417 P2RY1 MEST FAM124B FLNC UGT3A2 ZRANB2 CD248 ZNF281 XAGE5 DCLRE1A DNAJC4 MGAT2 EMP3 DNAJC6 SIRPA SREK1 TIMM13 GINS4 ZNF254 ZNF154 THAP1 BARX1 SOX9 SEC62 HYCC2 CHRM4 KIF1B FASTKD2 KCNK15 HOXB2 TEKT5 ZSCAN18 NDUFB5 AGRN REST IRX1 MXI1 ZFYVE9 MYH13 C1QL1 MXRA8 ZNF764 FZD8 KDM3B DDX49 EPN2 XRCC5 SNX27 MYH6 FRMD1 RBFA MTNAP1 SF3B2 ARID2 MYO15A RNF123 PCDHAC1 ARID5B ASIC1 ADRB2 LY86 MKRN3 CDYL ZNF550 TTC22 YY1 SEMA3D PLCE1 DDX4 CELF3 EVPL KRT6C APIP HCN4 ZNF471 EXTL2 TAS2R13 CCDC97 NEUROD1 TAF1 KHK TET1 ZNF419 IGF2R CPLX2 TBCB PARD3B ZNF253 SSX3 HAND2 TP73 CYREN BAG6 SIN3A PXMP4 MXD1 GPSM2 MYBL2 SRARP GLOD4 ZNF107 KDM5B ZNF160 RNF186 FGFR3 AP5S1 FZD1 MTHFD2 HDHD5 DMXL2 POGLUT1 ATRX SRSF11 ZNF555 SUZ12 KATNAL1 ST6GAL1 PIEZO1 GNG4 PIMREG HPD PDIK1L NCSTN DNAH8 KLK1 C6orf47 IL1RAP SLC37A1 ABCD3 FAAP100 TXK TIE1 CRYBG2 SLC26A3 TMEM267 RIBC2 TTI1 SRC ZNF512B LIME1 TRIM29 PLSCR3 ETV4 POGK NOL8 VCAN PKLR RHBDL3 IRF4 ITPKB TYK2 GCM2 DIDO1 GTF2I SUPT5H PCSK5 LPAR2 BMX CCDC9 RNF128 HHEX AGPAT2 ZNF571 CSH1 DRD4 SLC35A3 MRFAP1L1 NR2E1 TADA2A ZNF613 DNM3 CRX NR6A1 INSL3 KCTD3 RNF216 INSIG2 HOXA2 GRIN3A SPCS2 GLDC CD44 FAM117B HOMER3 RAB11FIP1 C5AR2 GATA4 CSPG5 TSC2 KPNA5 NELFA ALCAM ARAP1 SLC67A1 CD93 GIPR GLP2R LRBA GPR162 GLI2 PAX7 ZFC3H1 CYP46A1 C5AR1 TLE3 BLZF1 KIF21B FLNB SLC2A14 SCN3A SLC6A15 SETBP1 BCL6B CIITA PEMT DBT PLAGL2 BABAM1 HDAC7 CYP7A1 OGT CDC42EP5 ASIP PAGR1 SCN7A GH1 ZNF274 ZNF484 SERPINA6 SPINK5 ZNF468 SUFU STOX2 HOXC9 ACP2 KAT6A ASTN1 SYT7 GARRE1 GABRR1 ATP2A3 ACTRT2 ZC3H12C CLCN6 MED1 RBM26 MFF ZNF552 GDI1 HUWE1 ADPRH HTR2A KHDC4 KLK2 PELI2 PLAUR FAM184A INTS2 PCIF1 MACROD2 SLITRK6 RSF1 AVPR1A NUDT9 CSRNP3 AUTS2 KLK11 CALY CACTIN BTNL3 ZNF280D KDM4B GPRIN1 CELSR1 SEC31B SARDH ICAM3 DZANK1 ZNF146 SALL2 CTSB LRFN3 CRY1 SERPINE1 PRRC2B HNF1B GUCY2C RAB6A CLIP1 LEO1 LIFR COQ8B SMAD5 NF1 NIBAN1 SETD5 IL17B KPTN HOXD9 TAOK3 FGF20 ALB ZNF211 S100A11 ZNF324B MEOX2 GLS RECQL5 HEPACAM PDE4A SKIL ANXA5 P4HA1 NFXL1 COPB2 MAN1A2 SIRT5 ADAMTS3 AXIN1 CDC23 GINS3 STAG2 GBP2 ALX1 B3GNT4 ANGPT4 RAP1GAP ZNF250 TNIK SMARCB1 GUCA2B GPD1 CD84 YAP1 CYB561 ANKRD17 RBM10 HNRNPA1 USP3 POGZ AUH OSGIN2 CCDC137 REV3L LAMA4 LRIG1 TRIM9 RELN FCGRT FNBP1 BIN2 HRH2 FNTB ZNF776 MATCAP2 RAB33A RAB5B CXCR3 RHD FAM222B WSCD1 CDK3 ZNF689 ALDH6A1 CUL7 HOXA13 QTRT1 SNX11 YBX3 GNS RSRC2 RCOR1 CHD7 EIF4ENIF1 SMPDL3B CYP2A6 POU3F2 FIP1L1 PSG3 BCL3 ZNF384 POLR3A SCARB2 REN DCTN1 CCR5 MAGEB1 INAVA NDC80 DUSP1 BCCIP ZNF583 MED25 AP1M2 ABHD18 AUP1 XRCC1 VEZF1 ZNF711 GRAP2 NUP42 SLC45A2 ATXN2L MADCAM1 ZSCAN9 ZNF77 RIMBP2 PICK1 CKAP5 RXFP4 MTMR9 CD5 IGSF3 IRF7 SCN5A MSANTD4 LMTK3 BAHD1 S100A8 RITA1 GNAZ NR1H3 BMAL1 TCF7L1 PLD2 AMN GFRA4 SMARCA2 CALCOCO1 SOAT2 FMO5 DCP1A NUBP2 NSD2 BAZ2B BTBD3 DYRK1B MYH2 PRPH JCAD TUT4 ACD STXBP5L IL15RA PPME1 OSGEPL1 GPR19 CIPC EXOC3 ZNF544 ACVR2A HSPA12B ZNF780B CAV3 WDR91 ZNF227 OR2B6 TBC1D9B ZNF230 KLK8 SAMD15 INTS5 PI4KB CCDC7 GZMM PCSK7 GALNT6 SLCO2A1 STOM OAS3 TUG1 HUNK TRA2B PLS3 TRPV1 PLVAP SPATA20 SCAP FOXG1 DMTF1 DAPK1 C8orf74 QTRT2 FBXL8 ZNF558 RARS1 SPAM1 TCIRG1 TNNI1 AKIRIN2 CA11 PALB2 EIF3K ZNF628 LARS1 PPP2R2B F2R ARMC6 NKAIN1 FBXO36 PLEKHG6 IFT140 ECHDC2 CXXC4 ABAT GRB7 SS18 FLI1 ANXA13 CNTN3 ARMH3 PYGO1 ZNF180 LRRC37A2 NDUFC2 BLTP1 ALG13 RASL12 PLXDC2 MCM6 OR1J2 CMKLR2 RO60 KXD1 NEIL3 NETO1 ZNF76 ZNF304 GORAB ENTPD8 BPTF MAP3K3 ZNF816 PRRC2C LTAP1 WDR97 MED13L PCDH12 SYNE2 MTERF4 BBC3 PPIL1 SWT1 TRIM33 CLMP TSHZ3 GDF9 MNX1 TCF7L2 CLASP2 NOC4L KCNQ1 GNA12 RPL3L TTPA SUSD6 PIK3R3 TOR3A SLCO5A1 LHFPL2 ELAVL3 ZNF611 LCLAT1 N4BP2 CYP2A7 TTC39A ELL2 ZNF285 EMILIN2 PYCR1 ZNF74 TMEM184C COG3 GPT2 POLR2F ISX ST8SIA2 PGK2 ELAC1 METTL17 PROSER3 DESI2 COIL FAM193A CYP26B1 LARP1B ALDH3A1 LARGE1 RNF34 SFPQ NUP153 SBF1 PCCB FOXC2 WTIP BHMT PDE5A SACM1L RREB1 WDR19 LARP4 EIF1B ZNF140 MRRF SLC23A2 MFAP2 RABIF CEP120 CSF3 HNRNPDL ZBTB3 HDAC2 MKRN2 ACTN3 PABPN1 MTMR2 ASCL1 GPR150 ETAA1 GK3 CPLANE2 BCL2L10 PPM1E NEDD4L TCF4 MAGEF1 ITGB5 FGFR4 DDIT4L TNKS DSC3 PGF METAP2 CSN1S1 CLDN2 TYROBP NDUFA13 PRKCSH RASSF9 TMEM131L E2F4 POLG2 ZNF530 TAOK2 ZNF300 SIX1 ATAD5 PRR3 FOXJ3 KIF11 INPP4A KRT8 CDC42BPB ZNF343 RHOT2 CENPB ANKRD36 NFKB2 MACROH2A2 DUSP26 HP1BP3 HEXB ABCC3 SRPK1 ELP4 C6orf163 C1orf116 WIZ TMEM248 CASKIN2 CDC42BPA FABP6 EEF2K ZNF302 DHX15 SPTAN1 KLK13 TRIM28 DNMT1 TMC2 TMEFF1 TRIM23 MRPS34 ZNF502 PSG6 SOX2 HSF2 ZNF331 CDK9 HCN2 NKX2-3 KNTC1 PCGF2 SNRNP200 HS3ST6 SLC22A7 ZNF43 GFRA1 ARAP3 TNFAIP3 YTHDC1 NEK11 AFF4 LRRC8A GNA11 ENDOG ZNF134 NANOGP8 RLF C11orf16 ZBTB18 RNF125 PRR15L CBLN1 ALKBH4 ZNF746 ATAD3C HSPA1L TNPO1 ADM TUFT1 ICAM4 GPLD1 FIZ1 SOX17 F2RL3 KIDINS220 ERGIC1 PRRC1 ZSCAN20 TMT1B TSLIG3B VBP1 ATOSB TMT1A TAFA2 DBF4 VPS13D RNASE2 IL15 NAB2 ZNF222 LAD1 CNIH2 CCDC50 P2RX2 ZDHHC3 BRD7 SLC1A3 LAMC2 ABCF2 ELOVL2 TCERG1 IRF9 NRM BIN1 WIPI2 SPAG9 PCBP1 ARPP19 ZNF671 PCM1 SYNGR4 DGKQ HIC2 HCFC1 ZIK1 ZNF446 PROM1 TEX15 PATZ1 MAGOH FBXO41 ALKBH7 MIEN1 SMO PEX10 FGB S1PR2 PBX2 RBBP4 SPRY2 CDH24 ZNF189 GZMH SHOX2 TMEM94 NGLY1 NPVF PNISR DHX16 RCBTB1 GLCCI1 KMT5B PPBP LSM2 DSG3 DNMT3A UGT8 LY6H USP4 BHLHE40 COQ3 SCRT1 SPINT1 RPS19 CYP51A1 TIGD7 FCER1G NCAPG2 PPP2CA DPPA2 DPY19L1 C8B ALX3 SLC8A1 PCNT KRABD3 KANK3 SLC6A2 AMIGO1 ADGRL1 GARIN1A JADE3 DGUOK DNAJC12 APEX2 ARAP2 HSPBP1 SERPINB1 CBX7 CRTC1 GIMAP4 LGALS9 PDIA3 GNA14 HOXD11 HS3ST4 POC1B ADAM20 NEURL3 AFM PKP3 ZNF22 SCLY PUM1 TRMT2A HBS1L MEIS3 ADGRF4 TMEM186 LAIR1 NOTCH2 NAT8 TMEM161A ZNF473 FMR1 SQSTM1 PLEKHA8 GSK3A PFN1 HIF1A ZBTB7A ADGRA3 MTHFD2L KATNAL2 MYO19 FUS VPS16 ZNF45 GALR3 POMGNT1 ARL2BP ZNF296 EEF1A1 EIF2AK1 FUT5 MAPK7 MSL3 MIPOL1 CTDSP1 SCAND1 NAA16 CPSF6 CDCA7L KLF10 HR ABCF3 NOTUM HOXC4 OLR1 VDAC3 LINGO1 BRMS1 ATAD2 DAZL SARM1 SLC22A17 CUL3 CDKN2D RPGRIP1 SPDEF MTOR MAZ ZFP69B CRTAC1 PPEF2 CYTH2 RNF13 IFT38 BMP1 ZNF24 TAS2R5 FLT4 ORM2 DTX3L KAT6B MAP2K5 TAFA3 MTREX PHYHIPL SMPDL3A CDK2 TJP3 MARF1 B3GNT3 ZKSCAN5 PGPEP1 PIP5K1C BPIFB2 EBF4 SSR1 ALPI ZFP2 ESR2 LUC7L3 CDH18 TFAM ZNF14 APOBEC3G TRIM10 CLVS2 TAF5 UBE2O CEP76 SLAMF9 XRN2 MKI67 ITGB2 PPP4C SCAND3 OBP2A XKR5 TM4SF5 ZMYM4 PBRM1 ASPG PTPRC ZNF681 BIRC6 NRP1 FBXO34 ZNF784 RIF1 EIF4B LMF2 CDH2 FAT2 ZNF479 FBXL7 SUMO3 RUSF1 CCDC80 AGTRAP SRSF10 FGD1 PML ZC3HAV1 CILP CEP135 MDH1B ZBTB11 ZNF701 MAPKAP1 SERPINA7 CAMSAP1 USP1 BTBD7 PLK4 ATP6V0A4 EFNA1 ZIC1 NCKAP5 E2F5 CD7 CNDP1 CCL4 UBE3A PPP2R2A CEACAM7 DUOX2 RIC8B TRIB2 DRD2 HSD17B14 EFR3B NHS SRRM2 CRNKL1 ANKRD36B ZNF490 GCN1 RGL2 BTNL2 PIPOX RORA TRIR SBSPON SULT2A1 ZNF20 G6PD GTSF1L DR1 DYNLRB1 NIT1 APOBEC3F C20orf144 KRTAP4-1 PLCG1 HAUS2 SGSM2 CNFN EIF4G1 ZBTB5 NDRG2 ZDHHC7 MARK1 LRRC3 DACT3 ZNF606 PHF14 SOX4 CYSLTR2 CTDSP2 NUCKS1 YEATS2 HINT3

Column: 41419_2023_5788_MOESM3_ESM.txt--Unnamed_27
Caption: on five independent GBM expression datasets for all the human TFs [33] (Supplementary Table **S2**)  Supplementary Table S2
Genes (1073): ATP12A FBXL15 NPPA CREBBP SPDEF MYO10 ADGRG1 DIRAS2 ZNF574 NXN EFCAB14 SLC1A4 GAL TMEM35A OR1J4 SIRT1 SGTA NAMPT SPRR3 CHD7 ACSL5 CDV3 ZNF236 CYP51A1 RAB27A PNN MAPK10 EPSTI1 FOXJ3 VTN SDCBP TRAPPC8 BIN2 KIF15 CUL3 CENPB XKR6 RNF114 ZNF208 KRT34 CSTF3 SUGP2 N4BP2 ALOXE3 ZNF17 SELENON AIM2 MAF ZNF444 UBE2O MRPL50 CYP2F1 GTF2E2 CEP162 ILF3 RBM15 BIN3 MTA1 NAT8 FICD TBX5 GLI1 BRD7 MEIS2 SERPINA1 RFX3 RIBC2 CPB2 FAM53B STIM2 RSBN1L PHTF2 CTDSPL MON2 FCGBP ZNF160 EYS ACADSB GPATCH2 THAP1 PANK3 PTPRD PKMYT1 SLCO5A1 PHF2 REPIN1 CBX8 CYTIP PDIA6 SS18L1 GNG4 GP1BB NEK3 DSPP KIF11 ZSCAN5A ARPC1B OR7C2 PDGFA EPYC ZNF576 VENTX ATF5 PCIF1 FZD7 ERN1 TNNI2 OTOR COIL TM2D1 DCC NIBAN1 TMEM65 NR5A1 CARMIL1 KCNB2 AQP8 OR1K1 AP1B1 ECEL1 PACRGL SRR TNPO1 SLC33A2 SSTR4 PAPSS2 POGLUT3 UBXN7 ST6GAL1 ZNF449 RNF135 EMSY DUSP18 AMHR2 SLC52A3 TFAP2A ANGPT1 DISC1 STX6 AKAP11 ASB7 SLC5A4 PCDHB9 DPY19L2 C1orf56 TSKU DBT ZNF813 APOLD1 DDX28 ENPEP HAND1 ATP8B4 TBP PRR15L CACNA1E PDK2 OAS1 RBM39 SPI1 POU2F1 ZNF416 KCTD20 ADGRB2 BAMBI COX6A2 ILK EPB41 TBC1D24 RRAGB SFSWAP CNR1 TEX13A GCNT3 PRKDC STEAP3 HROB ESRRB ZNF561 HIC1 TMEM154 GAS2L2 AQP2 GALM ZBED5 NUP205 NMUR1 PHIP ASGR2 PFKFB1 ZFP30 PPP6R2 F2RL2 ZNF112 NTSR1 TIMM17B KRT6C CRIP2 GABRP ZBTB16 HSPB8 LRIG1 UCP1 SORCS2 ZFPM2 ST18 SAPCD2 MCF2L ATP6V1C2 DUOXA2 SLC11A1 IL18 RAB13 PDCD2 KCNJ16 INA CNOT3 IRX2 DHPS SOX21 PRR3 COL4A6 TNNI3K KLHDC8A PRODH2 APH1A MUL1 DES TBATA NAP1L4 PHF8 CELA1 KIF21A YOD1 ZNF14 VEZF1 GBX1 PRMT1 ZKSCAN7 ELSPBP1 PLEKHM1 SCARF1 PRADC1 GLI2 TRIOBP PITPNM3 KLK13 SP4 MAP7D2 SIPA1L3 DPP3 CDC14B CLEC16A CPNE8 NDRG2 VEGFA FNIP1 BRPF3 ZNF232 BARX2 PRKD3 POU5F1 EIF3B ZNF282 ZNF565 PRDM16 FMR1 PXDC1 TIAL1 STRAP CARD8 CDC50B WSCD1 KLHL22 FOXD4L1 PROZ PRDM9 ENTPD2 DNTT DRD4 ZSCAN18 THEM5 GRN KMT2A CKAP5 DIAPH3 MAP4K3 DUSP9 ATP6V0A1 KIFC2 ACTL8 GTF2A1 ZNF283 LARS1 MAGED1 ZBTB5 TSSK1B ATXN2 ZKSCAN5 CTDSP1 RIC8B ALDOB HOXC6 SRGN FOXD1 ROBO4 CXCL2 MTERF1 SEZ6L TPSD1 ABCA4 FGF8 KIF14 BATF2 TPGS2 HCN4 ADGRL1 PDZRN3 COG3 ADH4 ABCC2 SS18 KLK1 U2SURP ZZEF1 KRABD2 ETV4 PUM2 TOP2B PRKCH NOTCH2 SMAD9 PTPRO UBTD1 TPD52L2 CFI SRCAP NOP14 HECTD4 FZD3 EDEM3 PCDHB11 DBR1 NUBP2 NCKAP5 FOXS1 EIF5B UAP1L1 ADNP2 TUT1 ACAD8 CLDN17 ITGB6 NLRP5 HCFC1 GATA3 EFNB1 ZNF177 ETF1 DYNC2I1 TAFA5 ZFP37 MAZ SACK1A LRFN4 HOXD11 GPR142 ANXA11 SPATA6 PCCA RNF208 HSPBP1 CTU1 RBM5 RPA2 ARPP19 ESRP1 LUC7L PSORS1C2 NAA16 ZFP69B HCRT CALU GORASP1 DUSP16 EMP3 ICA1L THRAP3 HCN3 CFD PHB1 SLC25A29 PTPN21 AGXT DUS4L PROSER2 LIN7C OR51B5 WASHC4 CDSN GLRA3 SLC26A5 B3GALT5 KDM6B PTPRA C3orf62 FOXL1 ADRA1D CILP2 SAMD3 MAD2L2 CEBPA SLC2A3 UNC119B SULF2 CCDC85B TGOLN2 APPBP2 CAVIN1 ESCO2 OLIG2 ZNF23 APOC4 SHCBP1L USH2A RPRD2 CD8B MGRN1 UROD ZNF41 IRF3 NOL6 PRMT2 MYH1 SIKE1 GPC1 BBOF1 DTL HDAC5 YJU2 NEDD9 ZNF510 TNFRSF1B COPS4 KRABD4 CHERP GLI4 PPP1CC LY6K ZFP1 PBX1 ITGB3BP ARAP2 P2RX2 ZNF254 RETREG2 ZNF532 ZBTB47 ZNF529 BCL6 MAP4K5 DLL3 XYLT1 PKD2 FZD8 PPP2R1A MISP GLB1L3 COL8A1 CELF3 LMAN1L TGFBI TAMALIN KIAA0930 SH3GL1 ZNF84 ZCCHC14 HOXA9 ARMC12 CDK5RAP3 ZNF311 NSG2 KRTAP5-9 CACYBP TMCC1 CHRNB2 G2E3 RABGAP1 PCF11 YTHDC1 SLC12A5 NUP54 ABCC3 UMODL1 SPPL2A TAB2 RAB11FIP1 ITLN1 MIA3 LMO2 NR6A1 ARRDC3 PCYOX1 ARHGAP27 SGCD TM9SF4 USP20 RPS6KC1 POLR2C TLDC2 RAD9B SLAMF8 GSK3A NFKBID LUC7L3 POU3F2 API5 P2RY13 TMCO1 ALOX12 ZNF419 ZNF610 ASCC3 NELFA KANSL1 VAPA TMEM171 DNMT3B ALCAM GRK2 CSPP1 ORC4 TBX1 TH ZNF557 POLR1B ZMYM6 CYP11B1 FKBP5 ZC2HC1C C4BPA ZNF175 KLF1 FBXL16 BLNK TESPA1 EVA1B H4C3 TMEFF1 NAV2 DNA2 N4BP3 ZSWIM8 LONRF1 NUP188 CDKL3 KPNA2 KIF21B GPR153 KCTD5 ZNF304 MSL1 CERS4 GJA5 WDR6 C6orf15 ANKRD6 ZNF34 GLMP MYO9A POLR2I EPB41L3 DNMT1 ZNF573 PUF60 SOCS1 RBM10 ZC3H4 ZNF777 DNASE1L3 FOXN4 CDC50A TMPRSS6 CLASP2 MCL1 ZNF20 GPSM1 ZNF555 CBLN1 SLC26A7 SETD5 EIF4ENIF1 TAF2 RBFA BDP1 BMPR1A NUP210L TRPA1 CCND1 LRRTM2 LGI3 PYGL ANTXR1 MSH2 HOXB8 AXIN1 CCDC82 ZNF211 GHRHR ARHGAP35 SUCLA2 MGAT2 RBM8A COMMD3 PITX3 CEBPE TMEM222 ZNF547 PDGFRB DGKD PARP8 GOLGA3 KDM3B ALPG DUSP26 TRPC4AP ZNF540 MYOM3 BGN KDELR1 TAF6L CCL16 ERCC3 WDHD1 CEBPB RFC1 FUS SRPX2 PLPP4 PRUNE1 NOP9 SLC5A5 RLN2 ESF1 PPP4C LMX1B ZNF500 APOBEC3G ZNF107 ZNF550 CCNO PUM1 YWHAG SPIN1 CSRNP2 EIF2B1 CYTH1 HGH1 SNAPC1 ZFX IFNA5 MVB12A WBP2 PAXIP1 PABIR3 ZNF154 FAM117B SLC6A16 RFTN2 KATNBL1 SLC16A1 REN SPAM1 VCPKMT COTL1 BSN ZNF526 C4orf46 FEM1C CHRNA4 ZEB1 LTA ZNF551 SIRT3 FUT7 MYLK2 PPP5C ZNF471 KIF4B MKLN1 IL1RN NOL11 GCNT2 FPGT ZNF554 HYDIN UBXN4 ACYP1 MTCL1 CNTNAP4 WNT1 GZMK PPIF BEND7 BICD2 ELL SMAD4 B4GALNT1 RPL3L CDH24 ZBTB32 CLIP1 CIART HERC1 RBM25 ERP27 ANXA2 MAP2K7 ZNF253 TRABD AIPL1 TLE1 EIF2B3 PTPRS GPBP1L1 ZNF711 MTM1 SP100 EMX1 PDE1B EPHA4 HIC2 NIPSNAP3B NPAS3 LRRC40 DENND1A C6orf47 DDI2 GRIA4 IFI27L1 CDH4 MRPL15 STXBP6 CALHM3 PHLPP1 HOXA4 ERI2 CDH6 HIPK2 BCAM HOXB3 EDN2 EFCAB6 YWHAQ ZNF569 MAGEA12 MATR3 CD2AP DOT1L ASTE1 TTC31 UPF1 ZNF490 GLYAT CLIC3 EPHA2 INKA1 KDM1A KLHL29 MCTP2 CLCA4 UQCRFS1 FGD6 KIF1C NPHP4 SMCHD1 SPIN2A ARFRP1 GRM6 CASP8AP2 KRT75 CHD1L TAC3 PPFIA1 KXD1 ADAM19 NUAK1 ZNF285 SLC25A12 FCRL2 HNRNPUL2 EMC8 CSF2RB SOX5 PLEKHO2 ZKSCAN1 NKX2-1 LGALS1 SF3B4 SALL2 CGN FGD5 ALPP TFE3 ZNF507 PRPH ZNF224 GIPC3 CD79A ACAP2 EPHB2 FYN TNFRSF14 PTBP1 MTRR NFIL3 SMC3 NEU1 PCNX4 DOCK2 HTATSF1 BUB1 CD93 TNFAIP8 PIPOX DSG1 GCN1 AIF1 CELF4 CSF1R OTUD3 MED13 LETM2 CGNL1 TRIM28 CSMD3 SLC2A1 ZNF391 PTK2 P4HA2 MEOX2 ARHGAP4 PDLIM5 MTPAP KIR2DS1 FHIT MED13L IFI16 ZNF473 CDO1 TAF11 ADAP2 HIP1R FABP4 CCNE2 CDH16 BHLHE23 FBXO17 SP7 TRA2B SPX RPS9 SSX1 CHM POU6F1 SLC39A6 TRIM47 SCRIB NR1H2 TCAP MRGBP CYP2A6 GATAD2A NPY2R SZT2 FGD2 ARL9 SOX2 ZNF223 ZFYVE26 DLL1 HMGN5 EHMT2 PRICKLE3 MTSS1 ARRDC5 TMEM45B SFTPB HNRNPUL1 KCNQ2 TRIM8 AKAP13 SERPINE1 TEX14 PCGF3 RECQL PMPCA PHF20L1 SIGLEC6 PTH2 NCOR2 KRT16 MEST ZNF615 PLAUR CASP6 FBN1 RFESD FNDC11 HOXA6 ANKS1A ZZZ3 RPS2 IL12RB2 CHST14 ZBTB21 ZFAT DZANK1 PON2 DRP2 MYO5A TMEM70 GJC1 EIF5 ZDHHC17 TMEM131 NPTN TYRP1 MYT1L THOC6 SART3 AGER CACNG5 SUB1 EPCAM CCNK POGK TRIM39 GFPT2 LY6D EGFR GCH1 GYPB MEN1 IKBKB SOX9 SOX6 MYL9 YTHDF2 SLC6A3 ZNF300 TP53TG5 ZC4H2 REV1 AGT AVPR1B USP9X PDGFB ENO3 HTR2C GADD45G SUN1 HIRIP3 SEC24B IGF2 KBTBD2 NLRC5 NKX2-8 HMGB1 DUSP15 PCBP2 GRM5 KLHL23 SOX12 RAN BPI NBPF20 PSPN SNX5 CALB1 TCF25 ASCC2 ZNF202 KLHL11 ZNF747 QRICH1 DNAJB2 ZNF579 ZNF302 TSPYL2 SMARCE1 ARPP21 PELI1 PATZ1 RASGRP1 CD5 RNF144A BNC2 NSMCE1 DLX6 NKX2-5 HIBCH TRADD IWS1 PSRC1 CABP7 ZNF219 HOXD12 C14orf180 HOXD8 PHF14 MED29 PCDHB10 TPSG1 ACP2 FIGN GNAS CDKAL1 NTN3 NFKB1 RGS3 FOXE3 CD1A RPGR PPP1R10 ASXL3 POLR3C UPK2 ZNF225 KIF1B PAK3 RCC2 ANKRD17 TEAD1 MAPKAPK2 RNF43 ZFHX2 BCL2L10 TMEM174 ZNF45 SPICE1 ZNF552 MYCBP2 SAP130 KRT80 CHRNE CNNM2 FAU CAPN7 MARCKS FOXJ2 HOXC8 NAGA GALR3 LAMA1 FNDC8 CCNP PARP2 ADAM7 ADAMTS12 BCL2L14 ANAPC10 PTPN14 SRRM2 PPARD ATAD3A ZNF287 MBD6 PTX3 ELAVL1 NXF3 NUSAP1 PRPF3

Column: 41419_2023_5788_MOESM3_ESM.txt--Unnamed_28
Caption: on five independent GBM expression datasets for all the human TFs [33] (Supplementary Table **S2**)  Supplementary Table S2
Genes (1068): ZNF17 FGFR4 FSCN2 DTX3 TMEM158 DPYD SACM1L IGF2BP3 ARTN TRAPPC2B JUN ARHGEF10L TRIM5 HMGN2 ART3 ZFC3H1 STAT6 POLR2C WRNIP1 CCDC28B CTBP2 MEAF6 THAP6 ECSIT ABCB5 FOXA2 RAP1A CRISPLD1 B4GALNT3 CPLX2 CGGBP1 SETD1A BCL2L10 NPFFR1 ZFP90 DPF1 PDE3B NSUN5 PRRC1 PGBD1 TSEN34 PYCARD LENG8 LUC7L2 ATP7A MON2 ARMCX4 POLB BACH2 CHRNB1 BRIP1 MTG1 ZNF606 ZNF570 ZNF43 PPIL2 CCNY AUTS2 DZANK1 INSL4 SRD5A1 IYD TNK2 OR11A1 NISCH SUCLG2 HNRNPU ZNF629 SS18L1 EPHA1 DCLK1 ADARB1 SRR C5AR1 RCOR1 ICAM5 HAS1 ZNF554 CYTH1 TMEFF1 PLEKHA7 TNPO3 PYGO1 ZC3HAV1 MAP1B ZNF627 YY1AP1 CAST AKAP13 PLS1 TTYH1 DUOXA2 RGPD1 SIRPB1 MARK1 GPBAR1 BMP1 ANAPC5 GNAI3 SRSF4 DSCAM HAUS3 AZU1 SMARCB1 NIPSNAP2 ADA2 RGS10 ZBTB17 OR2K2 LGALS1 ITPKC NAMPT BRSK2 DKK4 RPL18 FLNC RNMT RNASEH2B PHF13 DERL1 ZKSCAN7 TERF2 DGLUCY TPK1 GRIN2B BLK MBD3 DNAI7 CLU GDF2 NEK2 PROP1 MAGI2 CLCN1 NOL4 NRF1 YIPF4 INA COQ10B HCN2 NGB EEF1D SINHCAF GAB2 CHRNG ATF7IP RBM28 ELK3 KATNBL1 EPHB2 CDC7 CPLANE2 TMEM161A CHST10 TAF5 NECAB2 SULT2A1 ACOX2 PMFBP1 GABPB1 CASP14 STARD10 CLASRP ZDHHC17 ARHGAP31 PGS1 PRMT1 FBXO4 IQCF3 ZNF45 TAF5L RAB1B C1QA OR52B4 MYSM1 GLI2 TCF4 JOSD2 FHIP1B TRAFD1 CDK5R2 ZSWIM8 TPSG1 BMS1 LAD1 H3C4 PPP1R14A MED12 ZBTB43 FZR1 PRDM8 IL1RAPL1 PCIF1 ARID5B AMBP PAIP2B IFNGR1 TCF7L1 LRP4 PLEKHA8 CHST1 ZNF711 PMS2 FAM163A SERPINB13 CD1A METTL3 ZNF337 WFDC10B ACSL4 MYH6 PAX9 SARDH SPIN1 CAMK1G CDC42BPG SCARF1 CDX1 NIPBL ATP9B PHLDB1 CATSPER1 TNKS BRD1 STIL CXXC1 PGAP1 ZNF208 ZNF189 EPHB4 HPRT1 COX6A2 CHD6 CPA2 TP53 CCNF LPGAT1 NIBAN1 DUSP15 USF2 NACC1 TMEM156 HNRNPA2B1 KRT6C ZNF30 GFI1 ZPR1 PM20D2 EXOG AFF2 SPIN3 FLNB MME PLEK DOK7 GTF2E2 GNG5 CNOT6L RAD50 ZNF599 TMEM255B FUT9 CNTN2 ULK1 MEOX1 DLGAP3 CREBBP PLEKHA4 PPP1R16B JAKMIP1 SARM1 MAD2L2 ATF1 POFUT2 KRT14 LCMT2 CDC23 STBD1 CD40LG MFSD12 TNFRSF9 ZSCAN26 CCDC138 CHD7 SPINK4 FGF5 ACAP1 LMO3 CR2 RFWD3 WNT1 ADAM10 H4C4 SAG CEACAM1 MEF2B CELSR2 SEMA6A CNOT4 KCNH4 CCDC177 SERPINA1 SRPK1 TRHR P2RX2 CDIPT HAUS5 BRWD1 CYTH3 BTG4 ZNF623 TENT2 CSTF3 CHRM4 CACNB1 ZNF444 BGN CENPC NOVA1 NBEA RINT1 GAS1 GLYATL2 ELAVL3 SLC16A5 FAM110B ZNF565 SLC16A3 ATM RHBDF1 SCNN1A LYPD6 PRKAB1 ATG2A WIPF1 KIFBP ANKRD13B SETD5 BCLAF1 TUT4 GLRA1 ZHX2 VCF1 CXCL10 SPHK2 RORC BLM REV3L PFAS RFX3 NXPH4 ZNF502 PLCE1 HEATR3 ANXA2 PITX2 PRMT2 CTNNAL1 SLC26A11 P3H2 ASB13 DNAJC18 SPEN STRADA TGFBRAP1 CSF1R F7 ACYP1 EPB41L2 QKI SAR1B GPR150 NGDN GPAT4 ZNF471 ASAP2 GFRA4 TRMT9B GGCX BTN2A2 EN2 FXR1 UPP1 ZNF83 NELL2 CCND3 CRYBG2 BIRC5 ALMS1 HYCC2 USHBP1 PPM1B LRRC41 NRSN2 STYX PUS7 STARD3 IFT172 ZAP70 CELA2A PTK2 TWNK ZNF217 MIB2 C1RL FGF13 ZNF235 IL18R1 RPL28 FOXC1 ZNF41 MARCKSL1 CALML3 TRIM33 UBE2Q1 SH2D3A BDNF ZNF181 C19orf25 RBM3 ADGRV1 RAB33A CCDC66 PPP5C PDZD9 CD37 ADD1 SERPINA7 FAM209A IK KRT37 CCNC AP3D1 SLC35H1 MIER2 RPA4 SGSH SLC38A6 TSC2 CIDEB DLL1 ZNF528 CST4 BTNL3 ZNF254 CRYGC TCEAL4 PRDM10 DLX6 DHX57 TCP11L2 TGFBR2 TULP3 BRD8 ADAMTS3 ZNF641 ZNF20 ACTR5 SH3GL1 ZNF571 ZNF419 KIAA1549 RSRC1 MYCBP CLIC3 CLN8 ZNF107 SLCO3A1 ZNF536 ZFP62 NMB SP2 ADAM23 LIFR JADE2 GABRA5 FAIM2 SUN1 ABHD3 ZNF473 TSPAN3 TRRAP OR5D14 KCNIP3 FAM193A CHRNA2 LRFN3 ZNF224 BPTF LRIG2 PRR15L GPR15 ZNF562 POLG2 PGK1 CA2 NKTR TIPIN HOXA9 RHEB CDKL3 ALPI SRGN DUSP9 HIPK1 TOPBP1 DOLPP1 CACNG4 HAUS8 PHOX2B ZBTB25 RPIA GAA KDELR1 E2F6 SUSD5 TMPRSS6 COX19 CD86 IGSF9B ZCCHC14 SPDL1 EXOC3 ZNF304 NXF1 ATAD2B SLC2A1 UIMC1 A1CF FCER2 SNCG PYGM TTC9 TAMALIN ZDHHC24 KLHL3 MZT2A DHDH SNW1 CREG2 INHA BPI XPO7 BAG6 SF3B6 ZNF432 CMTM7 WAPL DNAJC4 YLPM1 PCGF2 CAB39L GPA33 RBM34 GPR156 MAOB NPRL3 GPR17 ZNF8 COX10 SLC25A21 CYSTM1 RAB3B MELK RECQL CAPG SPINT1 UPF1 FAM9B GGT5 DCAF7 IL17A GAS2L3 COPZ2 KLK11 POLR1G CDH19 SRSF2 TMEM43 LHFPL2 MTA1 ABI1 IFIT2 SMPD4 ERCC3 STON2 VRTN ZNF222 INTS15 HHIPL2 DRC1 USP21 BCL7A NFIB RCHY1 CNPY3 FAM110D GLCCI1 RPAP2 FEV OSGIN2 ZNF567 ZNF225 MLLT10 FOLR3 JAK1 FASTKD5 IL4R PASD1 ZNF211 MEX3A AGXT NSG2 NBN COPG1 IL17RC CDH26 TSSK1B ERN2 CLSTN1 KLHL23 B3GNT5 CDC37L1 LRP6 ATAD1 CERS6 UBTD2 GYPA CST8 KLHL8 CDK7 GNGT1 PECAM1 AHSG SP4 MYNN ELOVL2 GTSF1 TMEM79 SMC5 CUL2 APPL2 RNGTT DGKQ ZNF451 CDC50B SMARCD2 GPC3 SLC66A3 PKP2 B3GAT3 UNC93B1 BSPRY ACTN3 CDK5 ECHDC3 FGFBP2 FOXO3 OIP5 CCL8 MINDY1 FLNA ALG13 POLH PRRC2B AQP2 HTATSF1 DRD2 ARRDC5 CRHR1 DBN1 KAT7 CTSB ZNF426 CHTOP HTR1A DAO TCIRG1 FOXJ2 IRF7 MRPS12 ZNF750 TBC1D4 SSNA1 ZC3H12C SLC30A9 CAMSAP2 NRG1 KDELR3 VDAC2 KANK4 TJP3 PGRMC2 STAC NPM1 ONECUT2 TRIM28 TMPRSS4 AAR2 HECTD4 SMIM43 MAD2L1 RNF32 NEURL3 ZNF57 UNC119B ZNF443 ACP3 GABARAPL2 KANSL1 ATP9A COG4 ZNF134 RGS1 EPB41L4B MRTFB ALPP SMG1 SHF PDLIM5 ATP1A1 HOXC13 SNAPC3 ADRB2 HTT PMP2 PSME1 BCO1 NXPE1 CFAP410 TSC1 CLCN7 RGS3 PDIA5 LYSET ADAM2 FBXW4 ZNF197 NKRF SAMD5 VEGFC MLH1 DDX42 SIX1 KIF5B CDCA8 EPHA10 FZD4 NMRK2 NUFIP1 SHB AMPD3 AMELX ELOC ZNF592 CSF1 SNRPE ITGAL LYRM1 KDM6A UQCRQ MORN5 ZNF227 ARHGEF16 MDC1 IRF4 FXYD7 MESP1 ZNF696 ARHGEF11 CYP3A5 GOLGA4 CLDN17 LRRC37A3 H1-7 PIGU CEACAM5 MTF1 RGS5 MMP20 ZNF578 PCCA PAGE1 BCAN MED1 TOP2A GAST XIAP MPPED2 CCN4 ZNF544 HS1BP3 MYO10 RTKN2 EHD2 TRUB1 ELANE KDM1A KCNK13 CDC42EP1 UGDH AKAP11 ATPAF2 SIRPA THUMPD2 NPAS3 PGC TRAPPC9 GLI4 ORC6 MRC2 GCK ALPG GOSR1 CDR2 ARF6 ZNF117 SUN2 TFAM MACF1 KDM4B SUPT6H ZNF253 RPS19 TCF3 PRKAR1B GALNT12 BHLHE23 GJB5 TNFAIP1 LIG3 TRIM32 CELA2B SCN3A ADH1C NLRC5 DUSP8 C1orf105 C1QTNF1 CLEC16A IL6ST CYBB AMH NUTM1 HIVEP3 MYH7 SPDEF ZNF350 HMX2 GPR45 BMP10 GRB7 DENND2A CHMP2A KLHL22 MAPK6 AXIN1 PCDHB11 DDX31 HEPACAM RIF1 TRAP1 WDR48 SEL1L FAR1 HES7 CASC3 ZNF786 ASXL1 TSNAXIP1 KRAS NCOA3 KLHL25 FOXN1 SRCAP ZNF34 SHCBP1L BUB1B CRYBB3 ZNF558 RPUSD1 SF3B1 FAM149B1 F2RL2 JADE3 FBXL7 THOP1 LUC7L TMEM108 PDIK1L EXOSC2 NOTCH2 BMP8B AFF4 ACVR2B SERPINB8 CMTR1 FGFR3 WHRN LEFTY1 PTPRU NXT1 KAT6A PRKCD ABCC2 USP32 DCTN1 GPATCH1 KCNN4 ZC3H18 HOXB4 GYG2 PLOD2 C1orf122 NKX3-2 TAOK3 ADRA1B TMEM175 SLC35D4 CCR1 ADM MCC ZNF416 GPR65 GPR4 RNF151 NTRK3 PLOD1 CPB1 SNRNP25 ANKRD2 PLEKHH3 SLC15A3 TCF12 TAF4 IL11 HRH2 DAG1 CASP5 GTPBP4 TPSD1 TNFRSF17 LIME1 AMHR2 RALGAPA1 ANXA9 PLIN5 HERC4 MEFV H1-5 DNAAF4 CFAP91 ADAMTS1 FNBP1L ZNF286A NOX1 DES CCNO ZNF250 CALML5 GPX7 APEX1 MPPE1 EP300 IL18RAP SENP7 CCND1 SART3 MYH2 HMGB3 EVA1B ZNF493 KIF26A ANKFY1 FANCM ABCG5 RALGPS1 BSND CRY1 MOB1B ELN ADGRG1 ANKRD35 SRI UBAP2 CRACD FOXB1 EPO DDX3X CABYR GADD45GIP1 LRRC37B PRRC2C AADACL4 RPL30 HOXB7 CYP20A1 SLC2A2 NEFM RIDA E2F8 DENND4B REPIN1 AFP RALGPS2 KLK15 HOXC9 PYGL NXN PEAR1 CRTC1 PBX3 MLEC TNRC6B ZNF99 POLE TRIM66 OSGEP TACR2 CLPP PCDHB3 ARHGEF2 CAMK2N2 PHLDA3 EPB41 NUP54 CSRP2 ZFHX4 EFTUD2 CSH2 PAPOLG PPARD FOXF2 TGOLN2 GRIK3 CCNT2 TBC1D31 IL20 PSEN1 PRDM16 TRIM15 DNAJB9 SEC16A RFNG TRPC1 ZNF610 CD4 MEOX2 RUFY3 AGTPBP1 NOP56 MAT2A BRF1 RIPOR1 ZBTB35 PPM1F DDX50 UBE2K H4C16 ADGRL2 DOT1L GAK BCL2L14 DNAJB14 SH3BP2 SALL3 U2SURP ZNF3
